Paper: PMC6168274 (part 3 of 3)
Source: Rummagene, which extracts columns of genes from supplementary tables. Genes are given as human symbols even where the study used another organism, and not in the table's order.

Column: JCB_201711002_DataS3.xlsx-Hits_in_both_replicas-Gene_names
Caption: Dataset 3 (Excel file)
Genes (1893): AACS, AAK1, AARS1, ABCD3, ABCE1, ABCF1, ABCF2, ABHD10, ABHD12, ABHD14B, ABI1, ABR, ACAA1, ACAA2, ACACA, ACAD9, ACADM, ACADVL, ACAP2, ACAT1, ACAT2, ACBD3, ACLY, ACO2, ACOT13, ACOT7, ACOT9, ACOX1, ACSF2, ACSL1, ACSL3, ACSL4, ACTB, ACTG1, ACTN1, ACTN4, ACTR10, ACTR1A, ACTR1B, ACTR2, ACTR3, ADAM9, ADAR, ADD1, ADH5, ADK, ADPRS, ADSL, ADSS2, AFG2A, AGFG1, AGK, AGPS, AHCY, AHNAK, AHSA1, AIDA, AIFM1, AIMP1, AIMP2, AIP, AK1, AK2, AK3, AKAP12, AKR1A1, AKR1B1, AKR7A2, AKT1, ALCAM, ALDH18A1, ALDH1A1, ALDH1B1, ALDH1L2, ALDH2, ALDH4A1, ALDH7A1, ALDH9A1, ALDOA, ALYREF, ANKFY1, ANLN, ANO10, ANP32A, ANP32B, ANP32E, ANPEP, ANXA1, ANXA11, ANXA4, ANXA5, ANXA6, ANXA7, AP1B1, AP1G1, AP1M1, AP2A1, AP2A2, AP2B1, AP2M1, AP3B1, AP3D1, AP3M1, AP3S1, APBA1, APBB1IP, APEH, APEX1, API5, APMAP, APP, APPL2, APRT, ARCN1, ARF4, ARFGAP1, ARFGAP2, ARFGAP3, ARFIP1, ARHGAP1, ARHGAP17, ARHGAP18, ARHGDIA, ARHGEF1, ARL1, ARL3, ARL6IP1, ARL6IP5, ARL8A, ARL8B, ARMC6, ARMC9, ARMCX3, ARPC1A, ARPC1B, ARPC2, ARPC3, ASAH1, ASAP1, ASNS, ASPH, ASS1, ATAD3A, ATG3, ATG7, ATIC, ATL3, ATP13A1, ATP1A1, ATP1B3, ATP2A2, ATP2B1, ATP2B4, ATP2C1, ATP5F1A, ATP5F1B, ATP5F1C, ATP5MG, ATP5PB, ATP5PD, ATP5PO, ATP6AP1, ATP6V0A1, ATP6V0D1, ATP6V1A, ATP6V1B2, ATP6V1C1, ATP6V1D, ATP6V1E1, ATP6V1H, ATRIP, ATXN10, ATXN2L, AUP1, BAG2, BAG6, BCAP31, BCAR1, BCAT1, BCCIP, BCL2L13, BCLAF1, BDH2, BLMH, BLVRA, BLVRB, BPNT1, BRIX1, BSG, BTF3, BUB3, BZW1, BZW2, C1GALT1C1, C1QBP, CAB39, CACYBP, CAD, CALD1, CALR, CALU, CAMK2D, CAND1, CANX, CAP1, CAP2, CAPG, CAPN1, CAPN2, CAPNS1, CAPRIN1, CAPZA1, CAPZA2, CAPZB, CARM1, CARS1, CARS2, CAST, CAT, CAV1, CAVIN1, CAVIN3, CBR1, CBR3, CBX3, CBX5, CCAR2, CCDC47, CCDC6, CCDC93, CCN1, CCN2, CCND1, CCT2, CCT3, CCT4, CCT5, CCT6A, CCT7, CCT8, CD109, CD151, CD2AP, CD44, CD47, CD59, CD63, CD81, CD9, CDC37, CDC42, CDC42BPB, CDC50A, CDC5L, CDH11, CDH2, CDK2, CDK4, CDK5, CDK5RAP3, CDV3, CEBPZ, CEMIP2, CENPF, CEP170, CERS2, CFL1, CFL2, CHCHD3, CHMP2A, CHMP3, CHMP4B, CHORDC1, CIAO1, CIAPIN1, CISD2, CKAP4, CKAP5, CKB, CLASP1, CLIC1, CLIC4, CLINT1, CLIP1, CLIP2, CLPTM1, CLTA, CLTB, CLTC, CLTCL1, CLUH, CMBL, CMPK1, CNDP2, CNN1, CNN2, CNN3, CNOT12, CNP, CNPY3, CNRIP1, COL12A1, COL1A1, COL1A2, COL4A1, COL6A1, COL6A2, COL6A3, COLGALT1, COMMD4, COMMD9, COMT, COPA, COPB1, COPB2, COPE, COPG1, COPS2, COPS3, COPS4, COPS5, COPS6, COPS7A, COPZ1, COPZ2, CORO1B, CORO1C, CORO7, COTL1, COX4I1, COX5B, CPNE1, CPNE3, CPNE7, CPOX, CPPED1, CPSF6, CPSF7, CPT1A, CPT2, CRAT, CRK, CRKL, CRTAP, CRYAB, CRYZ, CS, CSDE1, CSE1L, CSNK1A1, CSPG4, CSRP1, CSRP2, CSTB, CTBP2, CTHRC1, CTNNA1, CTNNA2, CTNNB1, CTNND1, CTPS1, CTSA, CTSB, CTSD, CTSK, CTSZ, CTTN, CTTNBP2NL, CUL1, CUL2, CUL3, CUL4A, CUL4B, CUL5, CYB5B, CYB5R1, CYB5R2, CYB5R3, CYCS, CYFIP1, CYP51A1, DAB2, DAP3, DBN1, DBNL, DCK, DCPH1, DCPS, DCTN2, DCTN3, DCTN4, DDAH1, DDAH2, DDB1, DDOST, DDR2, DDX1, DDX17, DDX19A, DDX21, DDX23, DDX24, DDX39B, DDX3X, DDX42, DDX46, DDX5, DDX54, DDX6, DECR1, DEK, DENR, DERA, DGKA, DHCR24, DHCR7, DHRS1, DHRS4, DHRS7, DHX15, DHX29, DHX30, DHX9, DIAPH1, DIMT1, DKC1, DLAT, DLD, DLGAP4, DLST, DNAJA1, DNAJA2, DNAJB1, DNAJB11, DNAJB2, DNAJB4, DNAJC10, DNAJC11, DNAJC13, DNAJC3, DNAJC5, DNAJC8, DNASE1L1, DNM1L, DNM2, DNMBP, DNPEP, DOCK1, DOCK5, DOCK7, DOHH, DPM1, DPP3, DPP4, DPP7, DPP9, DPYSL2, DPYSL3, DRG1, DRG2, DSP, DSTN, DTYMK, DUSP3, DYNC1H1, DYNC1I2, DYNC1LI1, DYNC1LI2, EBF2, EBNA1BP2, EBP, ECE1, ECH1, ECHDC1, ECHS1, ECI2, ECM1, EDC4, EEA1, EEF1B2, EEF1D, EEF1G, EEF2, EFHD2, EFTUD2, EGFR, EHD1, EHD2, EHD3, EHD4, EIF1AY, EIF2A, EIF2AK2, EIF2AK4, EIF2B1, EIF2B2, EIF2B4, EIF2B5, EIF2S1, EIF2S2, EIF3A, EIF3B, EIF3D, EIF3E, EIF3F, EIF3G, EIF3I, EIF3J, EIF3K, EIF3L, EIF3M, EIF4A1, EIF4A2, EIF4A3, EIF4E, EIF4G1, EIF4G2, EIF4H, EIF5, EIF5B, EIF6, ELAVL1, ELMO2, ELOB, EMC1, EMC8, EMD, EMG1, EMILIN1, EML2, EML4, ENAH, ENG, ENO1, ENO2, EPB41L2, EPB41L3, EPG5, EPHA2, EPHX1, EPRS1, EPS15, EPS15L1, EPS8, ERBIN, ERC1, ERGIC1, ERGIC2, ERH, ERLEC1, ERLIN1, ERLIN2, ERO1A, ERP29, ERP44, ESD, ESYT1, ETF1, ETFA, ETFB, EWSR1, EXOC1, EXOC2, EXOC4, EXOC5, EXOC6B, EXOC7, EZR, FABP3, FAF1, FAF2, FAH, FAHD1, FAM120A, FAM3C, FAM50A, FAP, FAR1, FARP1, FARSA, FARSB, FAS, FASN, FASTKD4, FBL, FBLIM1, FDPS, FDXR, FEN1, FERMT2, FGD4, FH, FHIP2A, FHL1, FHL2, FHOD1, FKBP10, FKBP14, FKBP15, FKBP1A, FKBP3, FKBP4, FKBP8, FKBP9, FLII, FLNA, FLNB, FLNC, FLOT1, FLOT2, FN1, FNDC3A, FNDC3B, FNTA, FSCN1, FSTL1, FTH1, FTL, FTSJ3, FUBP1, FUBP3, FUS, FXR1, FXR2, FYCO1, G3BP1, G3BP2, G6PD, GABARAPL2, GALNT2, GANAB, GAPDH, GART, GATD3, GBA1, GBE1, GBF1, GBP1, GCLM, GCN1, GDF15, GDI1, GDI2, GET3, GFM1, GFPT1, GFUS, GGCT, GGH, GIGYF2, GIPC1, GLB1, GLG1, GLO1, GLOD4, GLRX3, GLS, GM2A, GMFB, GMPPA, GMPPB, GMPR2, GMPS, GNA11, GNA13, GNAI2, GNAS, GNB1, GNB2, GNL1, GNL3, GNPDA1, GNS, GOLGA2, GOLGA3, GOLGA5, GOLIM4, GOLT1B, GOPC, GORASP2, GOT1, GOT2, GPD2, GPI, GPS1, GPX1, GPX8, GRAMD2B, GRB2, GREM1, GRHPR, GRPEL1, GRWD1, GSDMD, GSDME, GSK3B, GSN, GSPT1, GSR, GSS, GSTK1, GSTM2, GSTM3, GSTO1, GSTP1, GSTT1, GTF2F2, GTF2I, GTPBP4, GUK1, GYS1, H1-0, H1-2, H1-5, H4C1, HACD3, HACL2, HADH, HADHA, HADHB, HAGH, HARS1, HAT1, HAUS4, HBS1L, HCFC1, HDGF, HDLBP, HEATR1, HEBP1, HEBP2, HERC4, HEXA, HEXB, HGS, HIBADH, HINT1, HK1, HK2, HLA-A, HM13, HMGB1, HMGB2, HMGCL, HMGCS1, HMOX1, HMOX2, HNRNPA0, HNRNPA2B1, HNRNPA3, HNRNPAB, HNRNPD, HNRNPDL, HNRNPF, HNRNPH1, HNRNPH3, HNRNPK, HNRNPL, HNRNPM, HNRNPU, HNRNPUL1, HOMER3, HOOK3, HP1BP3, HPRT1, HRAS, HSD17B10, HSD17B12, HSD17B4, HSDL2, HSP90AA1, HSP90AB1, HSP90B1, HSPA1A, HSPA2, HSPA4, HSPA5, HSPA8, HSPA9, HSPB1, HSPB6, HSPB8, HSPBP1, HSPD1, HSPE1, HSPG2, HSPH1, HTATIP2, HYOU1, IAH1, IARS1, IARS2, ICAM1, IDE, IDH1, IDH2, IDH3A, IDI1, IFI16, IFIT5, IGBP1, IGF2BP1, IGF2BP2, IGF2BP3, IGF2R, IGFBP7, IKBIP, ILF2, ILF3, ILK, IMMT, IMPA1, IMPDH2, INA, INF2, INPPL1, IPO11, IPO4, IPO5, IPO7, IPO9, IQGAP1, IREB2, IST1, ITGA2, ITGA3, ITGA4, ITGA5, ITGA6, ITGAV, ITGB1, ITGB5, ITGB6, ITPA, ITPR3, ITPRID2, KANK2, KARS1, KATNAL2, KHDRBS1, KHSRP, KIF1C, KIF5B, KIFBP, KLC1, KPNA1, KPNA2, KPNA3, KPNA4, KPNA6, KPNB1, KRT18, KRTCAP2, KTN1, KYAT3, L1CAM, L3HYPDH, LACTB, LAMB1, LAMB2, LAMC1, LAMP1, LAMP2, LAP3, LARP1, LARP7, LARS1, LASP1, LDHA, LDHB, LDLR, LETM1, LGALS1, LGALS3, LIMA1, LIMCH1, LIMS1, LIPA, LMAN1, LMAN2, LMCD1, LMNA, LMNB1, LMNB2, LMO7, LNPEP, LONP1, LOX, LOXL2, LPCAT2, LPP, LPXN, LRP1, LRP10, LRPAP1, LRPPRC, LRRC47, LRRC57, LRRC59, LRRFIP1, LSM12, LSM2, LSS, LTA4H, LUC7L2, LUC7L3, LYN, LZTFL1, MACF1, MACROH2A1, MAGED2, MAN2A1, MANF, MAP1A, MAP1B, MAP1S, MAP2K1, MAP2K2, MAP2K3, MAP4, MAP7D1, MAPK1, MAPK14, MAPK3, MAPRE1, MARCKS, MAT2A, MATR3, MAVS, MBOAT7, MCM2, MCM5, MCM7, MCU, MDH1, MDH2, MDN1, ME1, ME2, MEAK7, MESD, METAP1, MFGE8, MGST1, MICAL1, MIF, MLEC, MME, MMP1, MMP14, MMP2, MMP3, MMS19, MOB4, MOGS, MON2, MOV10, MOXD1, MPDU1, MPI, MPRIP, MPST, MPZL1, MRC2, MRE11, MRPL1, MRPL3, MRPL9, MRPS15, MRPS22, MRPS27, MRPS35, MRPS5, MRPS7, MRTO4, MSN, MT-ATP6, MTAP, MTCH1, MTCH2, MTDH, MTHFD1, MTHFD1L, MTMR6, MTPN, MVP, MXRA8, MYBBP1A, MYDGF, MYG1, MYH10, MYH14, MYH9, MYL6, MYLK, MYO1B, MYO1C, MYO1D, MYO1E, MYO5A, MYO6, MYOF, NAA10, NAA15, NAA50, NACA, NAE1, NAGK, NAMPT, NANS, NAP1L1, NAPA, NAPG, NARS1, NASP, NAT10, NAXE, NCBP1, NCDN, NCEH1, NCKAP1, NCSTN, NDRG3, NDUFA10, NDUFA9, NDUFB3, NDUFB7, NDUFS1, NDUFS2, NDUFS5, NDUFV1, NEB, NEK7, NEK9, NEMF, NES, NEXN, NFKB2, NFS1, NHLRC2, NIBAN1, NIBAN2, NIF3L1, NIFK, NIT1, NIT2, NLN, NME1, NMT1, NNMT, NNT, NOC2L, NOC3L, NONO, NOP2, NOP56, NOP58, NOTCH2, NPC1, NPC2, NPEPPS, NPLOC4, NPM1, NQO1, NQO2, NRBP1, NRDC, NRP1, NSDHL, NSF, NSFL1C, NSUN2, NT5C2, NT5DC1, NT5DC2, NT5DC3, NT5E, NTMT1, NUCB1, NUCB2, NUCLEOLIN, NUDC, NUDCD1, NUDT21, NUDT4, NUDT5, NUFIP2, NUMA1, NUP107, NUP153, NUP155, NUP205, NUP50, NUP54, NUP58, NUP62, NUP93, NUP98, NXN, OAT, OCIAD2, OGA, OGDH, OLA1, OPA1, OPTN, OSBP, OSBPL3, OSBPL8, OSTC, OSTF1, OTUB1, OXCT1, OXSR1, P3H1, P3H3, P4HA1, P4HA2, P4HB, PA2G4, PABPC1, PABPC4, PACS1, PACSIN2, PAFAH1B1, PAICS, PAIP1, PAK2, PALLD, PALM2AKAP2, PAPSS1, PAPSS2, PARK7, PARP1, PARP4, PARVA, PAWR, PBDC1, PBXIP1, PCBP1, PCBP2, PCID2, PCK2, PCNA, PCNP, PCYOX1, PCYT1A, PCYT2, PDCD10, PDCD11, PDCD6IP, PDCL3, PDGFRB, PDHA1, PDHB, PDIA3, PDIA4, PDIA5, PDIA6, PDLIM1, PDLIM4, PDLIM5, PDLIM7, PDXDC1, PEA15, PEBP1, PEPD, PES1, PEX14, PFAS, PFKL, PFKM, PFKP, PFN1, PGAM5, PGD, PGK1, PGLS, PGM1, PGM2, PGM3, PGM5, PGP, PGRMC2, PHB1, PHB2, PHGDH, PI4K2A, PICALM, PIGT, PIP4K2A, PIP4K2C, PITHD1, PITPNA, PITPNB, PITRM1, PKM, PKN1, PKN2, PLA2G15, PLAA, PLBD2, PLCB3, PLCG1, PLEC, PLIN2, PLIN3, PLOD1, PLOD2, PLOD3, PLPBP, PLS3, PLXNB2, PML, PMM2, PMPCA, PMPCB, PNN, PNP, POFUT1, POGLUT3, POLDIP2, POLR2B, POLR2C, PON2, POR, PPA1, PPA2, PPCS, PPFIBP1, PPIA, PPIB, PPIC, PPID, PPM1A, PPM1G, PPME1, PPP1CB, PPP1R12A, PPP1R18, PPP1R7, PPP2CA, PPP2R1A, PPP2R2A, PPP2R5D, PPP2R5E, PPP4C, PPP4R1, PPP5C, PPP6C, PPP6R1, PRDX1, PRDX2, PRDX3, PRDX4, PRDX5, PRDX6, PREP, PRKAA1, PRKACB, PRKAG1, PRKAR1A, PRKAR2A, PRKCA, PRKCSH, PRKDC, PRKG1, PRKRA, PRMT1, PRMT5, PRPF19, PRPF40A, PRPF8, PRPS1, PRPSAP1, PRPSAP2, PRRC1, PRSS23, PSAP, PSAT1, PSMA1, PSMA2, PSMA3, PSMA4, PSMA5, PSMA6, PSMB2, PSMB3, PSMB4, PSMB5, PSMB7, PSMC1, PSMC2, PSMC3, PSMC4, PSMC5, PSMC6, PSMD1, PSMD11, PSMD12, PSMD13, PSMD14, PSMD2, PSMD3, PSMD4, PSMD5, PSMD6, PSMD7, PSMD8, PSMD9, PSME1, PSME2, PSME3, PSMF1, PSPC1, PTBP1, PTGES2, PTGES3, PTGR1, PTK7, PTMA, PTPN1, PTPN11, PTPN12, PTPN23, PTRH2, PTTG1IP, PUF60, PURA, PURB, PXDN, PXN, PYCR1, PYCR2, PYGB, PYGL, QDPR, QPRT, RAB10, RAB11FIP5, RAB14, RAB18, RAB1A, RAB21, RAB22A, RAB23, RAB29, RAB32, RAB34, RAB35, RAB3A, RAB3B, RAB3D, RAB3GAP1, RAB3GAP2, RAB5B, RAB5C, RAB7A, RAB8A, RABEP1, RABGAP1, RABGGTA, RABGGTB, RABL3, RACK1, RAD23B, RAD50, RAE1, RAI14, RALA, RALB, RALY, RAN, RANBP1, RANGAP1, RAP1A, RAP1B, RAP1GDS1, RARS1, RBBP4, RBM14, RBM28, RBM39, RBM8A, RBMS2, RCN1, RCN2, RDH11, RDX, RECQL, REEP5, RER1, RETSAT, REXO2, RFTN1, RHOA, RHOC, RHOG, RIC8A, RIPOR1, RMDN1, RND3, RNF149, RNH1, RNPEP, RO60, ROCK1, ROCK2, RP2, RPA1, RPL10, RPL10A, RPL11, RPL12, RPL13A, RPL14, RPL15, RPL17, RPL18, RPL18A, RPL21, RPL23, RPL23A, RPL24, RPL27, RPL27A, RPL28, RPL29, RPL3, RPL30, RPL32, RPL34, RPL35A, RPL36, RPL37A, RPL38, RPL4, RPL5, RPL6, RPL7, RPL7A, RPL8, RPL9, RPLP1, RPLP2, RPN1, RPN2, RPS10, RPS11, RPS12, RPS13, RPS15, RPS16, RPS18, RPS19, RPS2, RPS20, RPS23, RPS25, RPS27, RPS27L, RPS3, RPS3A, RPS4X, RPS5, RPS6, RPS7, RPS8, RPS9, RRAS, RRAS2, RRBP1, RRM1, RRM2, RSL1D1, RSU1, RTCA, RTCB, RTN4, RTRAF, RUFY1, RUVBL1, RUVBL2, S100A11, S100A13, S100A4, SACM1L, SAE1, SAFB, SAMM50, SAR1A, SART1, SBDS, SCARB2, SCCPDH, SCFD1, SCFD2, SCIN, SCP2, SCRIB, SCRN1, SCYL1, SCYL2, SDCBP, SDHA, SEC13, SEC16A, SEC22B, SEC23A, SEC23IP, SEC24B, SEC24C, SEC24D, SEC31A, SEC61A1, SEC62, SEC63, SEMA7A, SERBP1, SERINC1, SERPINB1, SERPINB6, SERPINB8, SERPINE1, SERPINE2, SERPINH1, SET, SF1, SF3A1, SF3A2, SF3A3, SF3B1, SF3B2, SF3B3, SFN, SFPQ, SFXN1, SFXN3, SGTA, SH2D4A, SH3BP4, SH3GL1, SH3GLB1, SH3KBP1, SH3PXD2B, SHMT2, SKP1, SLC12A4, SLC16A2, SLC16A3, SLC17A5, SLC1A5, SLC25A1, SLC25A11, SLC25A12, SLC25A13, SLC25A20, SLC25A24, SLC25A3, SLC25A5, SLC25A6, SLC30A1, SLC33A1, SLC35B2, SLC38A1, SLC38A2, SLC3A2, SLC9A1, SLK, SLTM, SMC1A, SMC2, SMC3, SMC4, SMS, SMTN, SNAP23, SND1, SNRNP200, SNRNP70, SNRPA1, SNRPB2, SNTB2, SNU13, SNX1, SNX17, SNX18, SNX2, SNX3, SNX4, SNX5, SNX6, SNX8, SNX9, SOD1, SOD2, SPAG9, SPARC, SPART, SPATS2L, SPCS2, SPCS3, SPG21, SPPL2A, SPR, SPRYD4, SPRYD7, SPTAN1, SPTBN1, SPTLC1, SPTLC2, SQOR, SQSTM1, SRC, SRI, SRM, SRP14, SRP54, SRP68, SRP72, SRPRA, SRPRB, SRRM1, SRRT, SRSF1, SRSF9, SSB, SSBP1, SSR1, SSR4, SSRP1, STAM, STAT1, STAT2, STAT3, STAT6, STAU1, STIM1, STING1, STIP1, STK10, STK24, STK38, STMN1, STOM, STOML2, STRAP, STRN, STRN3, STT3A, STT3B, STX12, STX3, STX4, STX7, STXBP1, STXBP3, STXBP5, SUB1, SUCLA2, SUCLG1, SUCLG2, SUGT1, SUPT16H, SUPT5H, SWAP70, SYAP1, SYNCRIP, SYNPO2, SYPL1, TAGLN, TAGLN2, TALDO1, TAOK3, TARDBP, TARS1, TARS3, TAX1BP3, TBC1D13, TBC1D2, TBCD, TBCE, TBL2, TCEA1, TCIRG1, TCP1, TECR, TES, TEX264, TFG, TFPI2, TFRC, TGFB1I1, TGM2, TGOLN2, THBS1, THRAP3, THY1, TIAL1, TIGAR, TIMM44, TIMP3, TIPRL, TJP1, TJP2, TKT, TLN1, TLN2, TM9SF2, TM9SF3, TMED10, TMED2, TMED5, TMED7, TMED9, TMEM106B, TMEM214, TMEM33, TMEM43, TMOD3, TMPO, TMX1, TMX2, TMX3, TNC, TNFRSF10B, TNPO1, TNPO3, TNS1, TNS3, TOLLIP, TOM1, TOMM34, TOMM40, TOMM70, TOP1, TOP2A, TOP2B, TOR1A, TOR1AIP1, TOR1AIP2, TP53BP2, TP53I3, TPBG, TPD52L2, TPI1, TPM1, TPM2, TPM3, TPM4, TPP2, TPT1, TRAM2, TRAP1, TRAPPC4, TRIM25, TRIM28, TRIM32, TRIP12, TRIP6, TRMT10C, TSFM, TSG101, TSLIG3A, TSLIG3B, TSN, TSPAN4, TSPO, TTC1, TTLL12, TUBA1B, TUBA1C, TUBA4A, TUBB, TUBB2A, TUBB3, TUBB4B, TUBB6, TUBB8, TUFM, TWF1, TWF2, TXN, TXNDC12, TXNDC5, TXNDC9, TXNL1, TXNRD1, U2AF2, U2SURP, UACA, UAP1, UAP1L1, UBA1, UBA2, UBA5, UBA6, UBAP2, UBAP2L, UBE2K, UBE2L3, UBE2M, UBE2Z, UBE3C, UBFD1, UBQLN2, UBR4, UBXN6, UCHL1, UCHL3, UFD1, UFL1, UGDH, UGGT1, UGP2, UMPS, UNC45A, UPF1, UQCRC1, UQCRC2, USO1, USP10, USP14, USP15, USP39, USP5, USP7, USP9X, VAC14, VAMP7, VAPA, VAPB, VARS1, VASN, VASP, VAT1, VBP1, VCL, VCP, VDAC1, VDAC2, VDAC3, VIM, VKORC1L1, VPS16, VPS18, VPS26A, VPS29, VPS33A, VPS35, VPS35L, VPS37A, VPS4B, VTA1, VTI1B, WARS1, WASF2, WASHC4, WASHC5, WBP2, WDR1, WDR12, WDR19, WDR44, WDR77, XPNPEP1, XPO1, XPO7, XPOT, XRCC5, XRCC6, XRN2, YARS1, YBX1, YIF1A, YKT6, YLPM1, YME1L1, YTHDF3, YWHAB, YWHAE, YWHAG, YWHAH, YWHAQ, YWHAZ, ZC3H15, ZC3HAV1, ZFR, ZMPSTE24, ZNF207, ZNF440, ZW10, ZYX
